Paper: PMC5347757
Gene lists read by software from the paper's tables and supplementary files (Rummagene). Names were converted to human gene symbols, whatever the organism studied; row order is not kept.

Column: oncotarget-07-83115-s002.docx-0-Gene
Caption: have functional connections with MUC1-C [16, 17] and contribute to PC and CRPC development (**Supplementary Table S2**)
Genes (22): CTNND1, JUP, OSGEP, SOS1, GALNT2, LCK, LYN, GRB2, CTNNB1, PRKCD, GALNT12, ERBB2, GALNT10, ERBB4, GALNT1, EGFR, ERBB3, SIGLEC1, ZAP70, GALNT15, ABL1, APC
